Paper: PMC10775342
Gene lists read by software from the paper's tables and supplementary files (Rummagene). Names were converted to human gene symbols, whatever the organism studied; row order is not kept.

Column: media-2.xlsx-Phenotypes-Unnamed_4
Genes (6): PNPLA3, USH1C, CNTNAP5, SERPINA1, TEX36, SLC6A14
